Gene lists read by software from the paper's tables and supplementary files (Rummagene). Names were converted to human gene symbols, whatever the organism studied; row order is not kept.

Genes (146): NISCH, PRG3, NCAPD2, ADAT1, ZFP36, FAAP24, OR56B1, ABCE1, TARM1, HUS1, PPA1, CYB5A, TIGD1, SVEP1, PRLHR, CR1, KCNK4, FAT4, SLC7A3, CEP170B, FAM222A, PLCD1, OBSCN, PFKL, SGPP1, DBH, SYNE3, TECTA, CARD9, SIDT2, ST6GALNAC1, STAMBPL1, CPT1C, PTPN14, CPNE8, PRR23D1, CD1A, TTC36, IGSF3, IFIT1, OR6B3, TSR1, DPYSL3, BCL3, ADRA2A, SLC38A10, MMUT, EIF4G3, BLTP1, RGS12, SPTBN4, RPS5, NDUFV1, F13A1, DOCK5, AFAP1L2, LARS2, PPT1, SDCBP, CACNA1B, BRAT1, OR52J3, IGSF9B, PIGK, LRP1, TTN, OTUD1, FLT4, STAB1, GAS6, HSPA2, RAPGEF2, CUBN, LCLAT1, ABCF2, BTBD19, KCNC1, TNFRSF6B, ANKRD13D, GLUD2, DEDD2, CYFIP1, PEX26, FAM171A2, OR10G7, CHRNA10, DLG1, SCPEP1, ZDHHC13, TG, COL23A1, KRT5, FOXK1, IQCJ-SCHIP1, OR4P4, PBDC1, GFPT2, PRSS22, FAT1, IGSF6, AHCY, IPO11, RPL3, FCGR1A, PAK5, NAB1, APLP1, LRRC47, ADSS1, NEB, HACD4, COL5A1, UBXN6, PHLPP2, PASK, IGFN1, SPIRE1, CD248, IDH1, ZCCHC17, DOK7, ERMAP, PKD1L1, MINK1, NFIL3, COPZ2, OR4C13, NOP14, RCC1, BPGM, KRT8, PANK4, KCNG3, PRDM12, MAPK14, ATF2, MAN2B2, PCSK7, TSNARE1, GAPDH, C9, ZNF614, H2BC14, MUC6, CHRNB4, ULK4
Column: Data_Sheet_1.docx-2-List_of_genes_with_non-synonymous_exon_mutations_in_protein_domains_in_the_2_analyzed_dogs_The_human_homologs_of_the_genes_are_also_provided_when_available_3
Caption: ∼2.4% were missense variants (Table 3; for a complete list of all categories, see **Supplementary Table S1**)  Click here for additional data file

Paper: PMC7176982
